Source: Rummagene, which extracts columns of genes from supplementary tables. Genes are given as human symbols even where the study used another organism, and not in the table's order.

Genes (6): DEFB134, FCGR2C, GREM1, PARM1, SCG5, UNC79
Column: ijms-25-02548.nxml-Table_4-Genes

Paper: PMC10931912
